Paper: PMC11641038
Source: Rummagene, which extracts columns of genes from supplementary tables. Genes are given as human symbols even where the study used another organism, and not in the table's order.

Column: ijms-25-12508.nxml-Table_1-Gene
Genes (15): ACTB, ARG1, ARTN, ENG, GDF15, HGF, IL10, IL1B, IL6, MRC1, PROK1, SLC2A1, TGFB1, TNF, VEGFA
